Paper: PMC6390239
Source: Rummagene, which extracts columns of genes from supplementary tables. Genes are given as human symbols even where the study used another organism, and not in the table's order.

Column: MI2019-2907062.nxml--Gene
Genes (11): IL12B IL4 TNF IFNA1 IL1A IL1RN IL4R IL10 IL6 IL2 IL1R1
